Paper: PMC9775257
Gene lists read by software from the paper's tables and supplementary files (Rummagene). Names were converted to human gene symbols, whatever the organism studied; row order is not kept.

Column: brainsci-12-01708.nxml--Examined_Cytokine
Caption: Cytokines levels in ATTRv patients and in HCs are shown in **Table 2**  Cytokines levels (pg/mL) in ATTRv patients and healthy controls (HCs), expressed as median and interquartile range (IQR). Bold values denote statistical significance at the p < 0.05 levelIL-1RaIL-2IL-4IL-6IL-7IL-33IFN-αIFN-γ
Genes (5): IL2, IL4, IL6, IL6R, IL7
